Paper: PMC7473538
Source: Rummagene, which extracts columns of genes from supplementary tables. Genes are given as human symbols even where the study used another organism, and not in the table's order.

Column: pone.0238037.s009.xlsx-Foglio2-Unnamed_1
Caption: above proteins and employed for relative protein quantification. Areas of monitored transitions (Fig 5B, **S6 Table**)  Summary of MRM results.In the table are reported the FCs values of proteins validated by Multiple Reaction Monitoring (MRM). Run, protein names, peptide sequences, Collision Energy, m/z of precursor ions, m/z of fragment ions, total transition area, peptide FC, and averaged and normalized FC for each protein.(XLSX)  Click here for additional data file
Genes (9): STIP1 SAMM50 SERPINB6 ATP2A2 OSBPL2 CAMK2A HTT RIC8A HOMER1
